Gene lists read by software from the paper's tables and supplementary files (Rummagene). Names were converted to human gene symbols, whatever the organism studied; row order is not kept.

Genes (67): ACKR3 ADAMTS5 ADAMTS9 AK4 ANGPT2 APOLD1 BNIP3 BTNL9 C3orf70 CA2 CA4 CALCRL CCL2 CD200 CDH13 COL21A1 CYP26B1 DIPK2B EDNRB EFNB2 ESM1 FCGR2B FLT1 FOLH1 GABRD GPR4 GUCY1A2 HECW2 HEY1 IL1RN ITGA8 KCNE3 KCNJ2 KDR LBH LRATD1 MECOM MFSD6 NETO2 NPNT P2RY14 P2RY8 PDGFD PDGFRA PLCL1 PLVAP PLXNA2 PNKD PRDM1 PTP4A3 RBP7 RGCC RGS5 S1PR3 SELE SEMA3F SERPINI1 SLC16A14 SOX11 SPP1 STC1 TAFA5 TAGLN TM4SF18 TNFRSF4 TRIL ZEB1
Column: ol-13-04-2623.nxml--Gene
Caption: were identified between cediranib-treated samples and controls, including 59 upregulated and 12 downregulated genes (**Table I**)  A total of 71 differentially expressed genes that were identified between pre-treated and post-treated with cediranib for between 3 and 5 daysKCNE3ANGPT2TM4SF18CALCRLNETO2GPR4ESM1TNFRSF4ITGA8FLT1SERPINI1ZEB1SEMA3FKDRGABRDKCNJ2ADAMTS5LOC653602FAM19A5ACKR3FOLH1PLXNA2PLVAPADAMTS9EFNB2PRDM1RBP7CCL2HECW2CXorf36FOLH1BSOX11SELEBNIP3CDH13LBHRGS5TRILMECOMC3orf70TAGLNP2RY8PNKDFAM84ABTNL9APOLD1NPNTIL1RNSLC16A14EDNRBCA4PTP4A3PLCL1STC1CYP26B1MIR210HGGUCY1A2SPP1COL21A1PDGFRAS1PR3RGCCAK4CA2PDGFDP2RY14MFSD6LOC100288985HEY1CD200FCGR2B

Paper: PMC5403492
